Source: Rummagene, which extracts columns of genes from supplementary tables. Genes are given as human symbols even where the study used another organism, and not in the table's order.

Genes (1140): AMPD3, PRKCB, LDLRAD2, RALGAPA2, BSN, QPCT, ZNF440, PGAP2, NUMBL, CAMK4, KIFC1, IGF2BP3, LIPA, TOMM40L, ATIC, RTP4, SEL1L, ZNF528, MCCC2, MROH6, TRABD, ZNF492, TRDMT1, P2RY1, ZNF354C, TRPM2, SUGCT, MAML2, DIAPH1, ADCK2, ADORA3, BCKDK, PCED1B, FOXP1, DNMT3A, RAP1GAP2, CYP2U1, DDAH2, SERF2, BAG3, PRKAG2, USB1, SPART, LEPROTL1, FUCA1, IL21R, ITGA4, RGS12, LMO4, ZNF256, PDE6B, ZNF480, MYL6, EPHX2, WDR24, PREX1, ACSF3, ARHGDIB, REEP3, P2RX1, TG, CCNI2, PSTPIP1, MAD1L1, STK38L, XKR6, CREB3L2, MAJIN, KLF12, SRBD1, GIMAP6, PHOSPHO1, DAPP1, GRK5, HAND1, STRIP1, PFDN5, ZNF763, HERC5, PCGF3, CACFD1, SCOC, GORASP2, RUNX3, ARHGAP45, MACF1, PYCARD, ZNF512B, ZNF665, CCDC88C, DALRD3, FOXK1, ACAP2, GPR68, ISL2, LIMK1, PHF12, DMC1, KPNA5, ZNF681, STK32C, ARHGEF19, HRH2, SLC5A5, PRPF6, TBC1D31, ISG20, CD44, KATNB1, ZNF613, TPM4, ACADS, ICAM3, CCR3, JADE2, POMGNT2, PLK3, NRROS, OSBPL3, WDR17, PALD1, IGF2R, SNX32, KIAA0513, GRIN1, ZFP41, HS3ST3B1, GSTO2, B3GNT8, DENND1C, TWF1, SHISAL2A, SIRAL2, REPS1, GFI1, PIPOX, PEX7, ISG15, MYB, APOLD1, ARAP1, ZNF331, NUDC, PLCB2, CAP1, DGCR2, CNPY4, SSC4D, A1BG, CARD19, BCR, TRANK1, GRIN2C, RHOH, NMRAL1, XAF1, NUDT1, ECE1, PLAC8, ZNF708, ZNF805, MYD88, ZBED8L, DCTN2, TBC1D10C, IGF2BP1, IL2RB, NSMCE1, EGR2, ACTMAP, PTPN23, SLC38A7, SH3BP1, MXD3, TBC1D2B, GAPDH, MAP7D1, LYPD5, NFKBIE, ST6GALNAC6, LRRC34, TMC1, PSMD9, ADHFE1, RNF6, DSE, IL12RB2, XYLT1, INPP5D, KCNS1, SPMIP4, CYTH4, MAN2A2, ARPC1B, FBXO43, SPMAP2L, UMODL1, SRGN, NIN, ZNF263, FAM234B, NME4, SPDYA, HDAC4, ADAMTS10, CELF2, ACOX1, NMT1, CAMK1D, RPS8, SLC39A11, NEFM, TNFRSF1A, CEACAM21, CEP170, SYNJ2, INPP1, NCF4, LITAF, IRF1, CBFA2T3, IFT140, EMP3, MLF1, SYT5, ZNF793, CSK, WDR37, CHD9, IRF5, DCBLD1, MAEA, PIK3R2, SPI1, CENPM, ADCY4, ZNF583, BCL2A1, PEX5, WARS1, ATP13A4, TAOK3, UHMK1, NR1H3, TUBB, CCR7, RHOF, KCTD2, CARD11, ZNF550, ANKRD23, CCDC57, GZF1, TREML2, BAHD1, PTPN7, ZSCAN18, SLC2A3, PLEKHG4, APBA2, RNF135, VWA5B1, NUP214, SNX18, ZNF148, TRIM46, SLC1A4, KCNAB2, WDR90, H2AC25, MATR3, AEN, GADD45B, ELK3, DDX60, GNAS, RGS3, ATP5MC2, SREBF2, AHNAK, PKD2L2, MIA, DEF6, XKR8, UBB, IL4R, THAP6, UNC5CL, TMEM169, ZNF549, CASS4, GTF3C5, RAB7A, SELENOK, GTF2H4, LAT2, NR1I2, EFNA1, CHST2, DHRS7B, DEDD2, ZNF101, FBXL15, RUFY1, PLEKHB1, SNED1, ZFP28, ZNF217, ZNF335, PKIA, TRAF5, PHRF1, SLC37A4, SNX19, ATXN1, DGAT1, PARP10, MAP3K14, SPNS3, KLF1, MOSPD3, GRAMD4, SUN2, SLAMF6, NEU1, CMTM3, CD38, ELMO2, TBXAS1, EHD1, APBB1, ZPBP, MAGEF1, KCNA2, IL23A, SLC38A1, FEZ2, GPR135, STAG3, PFKFB3, MZB1, SLFN13, PTBP1, PPIL2, CSGALNACT1, ST8SIA1, MUS81, FCHO1, FERMT3, PPP1R18, MGA, SCML4, ANKMY1, ZNF43, P2RX6, H4C6, HCST, FADS2, AMPD2, CACNA1C, NEIL2, GNG4, MYH9, GSTM5, TEX264, ENG, CDCA7, ARHGAP25, MYO1G, CHID1, LYL1, ABLIM1, TCF19, LRRC8C, ADAR, ZNF432, NDUFAF1, ZNF570, KNSTRN, ZDBF2, AP5B1, RAB37, SRF, RARG, LAPTM5, SLC12A7, ZNF280D, NME1-NME2, NRM, UBE2E2, PDCD6, LDHB, PARP3, GIMAP1, TNF, SMTN, PNMA1, CHST11, PGS1, TSPAN14, CEBPE, KCNA3, BICD2, CAPN2, ZNF790, ADCK5, SCNN1A, C7orf57, MGAT4B, SLFN12L, COL1A1, KIF6, TTYH3, PIK3R3, RTEL1, SLC16A3, LCP1, RRM2, ACSL5, SURF6, NPTN, PEX2, NLE1, HDAC7, OAS2, WDR59, TMEM273, LIMD1, PCGF6, SPRED3, RUVBL1, TNNC2, ZNF589, OAT, TADA2B, GGH, GATA3, POM121L2, PEX10, OR2L13, ATP10A, RPL39L, PRDM8, S1PR1, RUNX2, SPN, UBXN11, MGAT1, RGS14, RNF166, C17orf107, MYEF2, ZHX2, TMC8, NEDD8-MDP1, SIRT2, EPHA4, ZFP36L1, AGO2, IFFO2, DLEC1, SLC6A6, RASA3, HHAT, ACSM3, FLI1, SH3BGRL3, RASSF5, HEXD, AHRR, RPS6KA1, TOX2, MR1, NR3C1, USP44, VARS2, EGLN3, ENO1, LTB4R2, GYG1, AKAP7, CD6, SYNGAP1, COLGALT2, SCP2, CARS2, TERF2, TOE1, UQCRC1, LRRC23, STK40, AIM2, PPOX, HMGCL, FUZ, PRCD, NAPRT, DFFB, MED15, NR1H2, APOL3, ANK1, SOHLH2, SH3BP5, VAV1, ZNF254, SNX29, RBM20, TPGS1, PITPNM2, ARPC1A, CAPZB, DUSP28, SIPA1, KLF16, HHEX, VWDE, ZNF420, NFKBIA, TMEM229B, PROCA1, CCND3, VPS13D, HCLS1, ZNF141, C6orf89, ZNF677, ZNF880, TNRC6B, TRAPPC9, BCL2L2, FMNL1, MTHFR, ETFA, IRAK3, ZNF48, S100A4, ZIK1, SLC25A33, NOS3, LRFN4, TXNRD2, RASGRP2, NADK, RNH1, OAZ1, FAM110A, RBM11, SPATA31H1, ARL11, SLCO5A1, ANO8, CCM2, EEIG2, RPS15, METRNL, ABHD12, ZNF470, FDXR, VPS37B, PTGR3, SCAMP2, PDE1B, CLCN7, HPCAL1, MPI, IGFBP6, VPS35L, ZNF395, ARMH1, COMMD3, TMEM154, SKI, GRK2, RFX8, TNS2, NLRP1, TOMM20L, MRTFA, NBEAL2, LENG8, PSMD6, TMEM168, PRKCG, AUNIP, ITGA6, DNAJA4, MTPAP, STAT5A, ZNF502, RUBCN, HLA-F, HYAL2, DGKA, PLCL2, H3C6, MRPL34, TRAF2, ZNF844, DRAXIN, PLEC, PPP1R15A, CACNA2D4, RANGRF, ST3GAL4, SLC25A22, MCF2L2, SP1, RNASEK, COL23A1, ANKRD11, ABL1, NUB1, FOSL2, RASSF2, CPEB4, MYCBPAP, PLCD3, NFATC2, CDKN1B, NLRP3, ZNF568, HDLBP, SLC43A3, CIRBP, WDR25, SBNO2, WNT3A, EXOC3L1, CEP15, TRIM65, ATXN7L3, FBLN5, PPT2, IGF1R, ITGB7, APBB1IP, CD53, CBY1, PPFIA4, GNA15, ARF1, FAAP20, LRTOMT, CYTH2, IMPA1, QTGAL, INPP5B, ZNF540, MYL11, MAFK, ABHD14A, RAI1, SPAG6, CTSA, TAF4, GRAP2, KDM6B, CPM, H4C16, TK1, SPECC1, ERGIC1, VILL, SUB1, PPP1R16B, CABIN1, STX1B, SEC16A, BLOC1S2, TBCD, LRRC20, IFITM2, SQLE, SPATA6, PRAG1, COTL1, LRRC46, RNF213, FUOM, PI16, MSI2, SPACA6, LSM7, SCD, WDR93, RAPGEF1, ITPRIP, EIF4E2, B3GALT4, INPP5A, FKBP5, SLC45A4, MX1, CTDP1, PSMG2, POLR1A, ELL, MGRN1, SORL1, CD7, GLB1L3, GMFG, TEX14, ATP2B4, HIVEP3, MBP, DOCK8, GALE, CD244, GTF2I, UBAC2, SLC1A5, QRFP, ACOT7, SPATA20, NTMT1, GPSM3, IL12RB1, SUN1, GEMIN5, DEPDC5, ICAM5, GPR35, AGPAT3, HVCN1, STK3, PRDM1, LRRFIP1, ZNF382, ZFYVE28, CELF1, DIABLO, PIEZO1, NIPSNAP2, ARRDC2, PHACTR2, SLCO4C1, ADCY7, MAP3K6, NDUFS2, CASP8, SLC35A3, HAPLN3, TTLL1, LCK, DTX3, LTBP3, CAPG, RUNX1, RALGDS, TK2, GNAI2, SYTL1, CSPP1, CARMIL2, BICD1, DYNLT1, SLFN11, FBXL18, ST20-MTHFS, POP7, FOXO1, BFSP1, BCL2, NCOR2, NACA, JAM2, MX2, ARSG, TJAP1, ACAP1, UBE2V1, ZDHHC11, SPATA2L, RAD51, LBH, NANS, NEGR1, NEURL4, CD79B, LTB, ZNF75A, KSR1, MLC1, CST7, UNC13D, FOXP4, BRD2, H3C4, ZMIZ1, MAL, UHRF1, RBCK1, NEK6, MYOZ3, CLN5, IKZF1, LFNG, PARVB, BATF, PEG10, MRPL44, SEPHS2, SCAP, VOPP1, CD4, ZNF578, MAST4, MCOLN1, TOM1, EPB41, SRSF10, ZC3H7A, MICAL2, TRPV2, MSRB2, RCAN3, SLC38A12, CYP4F22, CYBA, PIK3CD, YBX3, SNRNP25, UNKL, ZFP3, PTK2B, FBXO21, BRME1, EEF2, RASAL1, IL10RA, TMEM18, PLPPR3, PICK1, ST8SIA4, MEI1, PCYT2, PIGV, IFFO1, PGBD1, SP140, IRF4, GNAT1, RCSD1, VPS51, SOCS3, AGPAT4, SVIL, ZNF737, TXNRD1, STK24, GGACT, KLHDC7B, FYN, BCAN, ZC3H12D, SLC22A4, PICALM, NTRK1, DIXDC1, RHNO1, GALC, ANXA11, RPL36, H4C9, TMEM204, SPEG, MOB1B, SLC2A1, CFAP54, DDX25, ETS1, FKBP8, ZDHHC21, MBD1, CMIP, ZNF875, UXS1, PLXNC1, LAPTM4B, CHSY1, TBL1XR1, ZNF461, LY86, STK10, CALCB, YPEL3, ZNF575, PIK3CG, PTMS, BTG1, ELOVL4, KLHL6, NKAIN4, ZNF610, RFTN1, SLCO4A1, CCDC184, KMT2E, EFHD2, ACTB, ST3GAL1, CCDC83, CD37, WDR31, LPIN1, PPP5C, ATP6V0E2, EHD3, PAQR4, ZNF439, CD58, INTS1, NTSR1, BUB1, GALK2, PGAM1, CCDC106, MAPKBP1, SRCIN1, SIDT2, DGKZ, SLC9B2, C3AR1, NKAPL, RAC2, TBC1D22A, RECK, ITGAL, MAP3K13, PRDM5, DNAH3, ZNF329, KCNN4, RNF123, PSAP, MAZ, LY6G5C, OPRL1, CD247, CHD8, SNRPD3, SEMA4B, CFAP52, PACSIN1, SH3PXD2A, DYNLL1, DNAJC16, RTN3, TRAF3IP3, EML3, ELMO1, C11orf91, TOR4A, DUSP14, FIS1, PDE4C, ACTN4, PTPN6, PLK1, STX2, SRRT, PALM2AKAP2, TIPE2, EXOC3, ZNRF1, FBXO24, S1PR4, RBM26, IL5RA, EOGT, PTPRCAP, CNR2, AANAT, ATG4D, KDM2B, WRAP73, CHFR, PDXK, BCAT2, RAD9B, SHISA5, SNAPC2, CDH23, ZNF839, CIAO2B, TLR1, DMAP1, ARHGAP30, FAM193B, EML2, ITGB2, TUT7, NAE1, BRD9, TBC1D14, NAXE, PSD4, PRKCZ, MGMT, ZAR1L, RPS6KA4, SLC51A, RIOK3, SPAG1, TACC3, SIGIRR, R3HCC1, KCNQ5, RWDD1, IKZF4, VDAC1, CCND2, AKNA, ZMYND8, SPON2, H2BC9, CCDC61, ECI1, GALM, RREB1, GPR107, RGCC, USP13, B3GAT2, H4C5, PAXX, GSE1, PPM1G, TTC39C, NHLRC1, PANK2, IL17C, AXIN1, NMI, CHST10, MPZ, APOBR, SLC7A6, TSPAN32, RHBDF2, TAGLN2, SNX20, SYCE1L, CHLSN, ZMYND12, DAPK3, RASGRP1, CES4A, PTP4A2, OSBPL9, PLEKHA2, CDIP1, FCRLB, H1-1, ANGEL1, ZNF710, CLGN, SMAD5, NIT1, SH3GL1, PIGX, SMPD3, AGO1, TMEM14B, TYMP, PRRT4, PPM1M, CUL9, LAMA2, ETS2, STING1, SLC29A2, NEURL1, TTC7A, PCDHGA1, LRRC14, TNFRSF1B, BIN2, CUL1, CD300A, KLF6, ZNF365, NEK3, H3-3B, ZNF530, ZNF304, DUS2, RBSN, UBASH3A, VIM, CD5, LAIR1, BTBD19, AOAH, PAOX, SLC17A9, CCDC88B, ANGPTL6, TSPAN31, HLA-E, CD74, PROSER3, CYBRD1, PCYOX1, IRAG2, SCAMP5, PHPT1, ATP8B4, ZNF627, GALT, SFMBT2, RIPOR2, LYRM9, PDIA6, LIMS1, SPOCK2, PTPRE, BSCL2, ANKRD7, SLC24A4, HSD17B8, PODXL2, STARD3, ZNF418, SLC9A5, ZNF345, ATXN7L1, IL16, DGKD, HEBP1, TPP1, KLHL21, ARHGEF26, FBRSL1, SH3BP2, JPT1, MEF2D, CENPA
Column: 41598_2025_13919_MOESM14_ESM.xlsx-Supple_Table_3-Unnamed_12

Genes (2047): SART3, CELA3A, NUP37, ZNF579, RPL3L, KCNJ16, ERCC3, AVL9, CELSR1, ZNF419, ISLR, KIF1A, PLOD3, PSENEN, PPP5C, BIRC5, MAPK8IP1, WDR54, ARF4, RABGGTB, COPS5, SEC61A1, RBM42, PTMS, MNMIP1, GSTA2, RIC8A, MIX23, MVP, COPG1, S100A11, RASL10B, HPS4, SGIP1, MEAK7, CNOT12, VPS28, GAN, NHS, RMP64, CARD19, DHX37, PYM1, SERPINA5, EFNB1, HMGB2, DKK1, CSTF3, GAPDH, UBE2K, PSMG3, GSTP1, PCGF2, LMNA, CNKSR1, ZCCHC9, CMTM7, XRCC5, TALDO1, SCT, ERAL1, EIF2B5, DLX5, MTX1, LSG1, HRH1, SPG7, F11, TET3, PPP1R3G, NDUFB3, PDGFD, PSMA6, MBOAT2, KIFC1, NLRC5, DUSP11, CNOT9, GSK3B, COASY, COG7, CAPZA1, SRI, DYNLL1, WDR12, MEGF6, UBA1, ADAMTSL5, ITGB5, PPP4R1, MRM2, HMG20B, RCE1, BET1L, CLASRP, AQP1, NARF, SIRT6, KCP, MARK3, ODF2L, NT5C, FXYD3, SLC25A39, TM4SF18, ZDHHC16, SNRPG, AQP12A, FANCA, ABCA7, SNF8, REG1B, ZC3H18, PARP10, HOXC4, BABAM1, OLFM1, NGDN, TMEM250, TTC4, FLRT2, UHRF1, OST4, VASP, NCBP2AS2, JPT1, NPLOC4, GNL3, GSK3A, RHBDF1, NCBP2, PIMREG, CPSF3, PRSS2, UBE2S, CDX1, KYAT1, POFUT2, ANGPTL1, ESPL1, MTX2, ZNHIT1, TMEM158, MRI1, STRN4, CCT7, THOC3, ORAI3, MNAT1, CHST9, MOV10, CDK7, PSMD12, MTIF2, SH3BGRL3, RPRD1B, HAGHL, COMMD7, WDR86, RAB22A, CCDC43, DNAJC7, DUS4L, STX16, CELA3B, TMEM134, TMPRSS4, TMC6, SLC3A1, CAPNS1, DUOX1, KLHL13, FNDC11, NELFB, HMCES, CSTB, SCUBE3, RECQL4, ZNF526, PDXK, WNT2, NOL6, TNK2, PDZD11, SPTAN1, GTF2B, EPCIP, SLC35H1, HGS, PAH, PRSS3, KLK4, C1orf52, GJB4, PLK4, GTF3C5, MED24, HNRNPD, CFL1, PSMB5, ZYX, RUVBL2, DLGAP4, FKBP8, OTX1, CKS2, C1QTNF6, CFAP20, ERI3, TRIM3, LIG1, CEP89, PTK6, POLD1, HM13, CALM2, MAP2K2, PSMC6, PLEKHM1, KATNB1, TUBA1B, ACTMAP, SMARCB1, CAPG, DUSP7, TMEM14C, NOX4, VIP, PSMA7, DPP9, FPGS, AAAS, PLA2G1B, UQCC6, ATP1B3, MRPS34, KIF18B, PRR3, RNASEH1, GSS, MASTL, PRPF38A, AFAP1, DHX36, HK2, SLC19A1, OSER1, USP32, COL12A1, CNTROB, NOL4L, INTS4, RETREG3, PNPLA2, SPINT2, SANBR, IRF3, COLGALT1, CARTPT, TIAL1, ERP27, ISY1, HOXB3, PAIP2B, MARK4, RILPL1, UBE2I, DAD1, ACTL6A, NTRK2, INAFM1, GMPPA, SIKE1, ACAT1, MORF4L2, DAZAP1, TARS1, PNLIPRP1, TAF7, KRT18, ITIH4, RECQL5, DGUOK, RAD54L, PPP2R5C, COL11A1, SLIRP, PSMD2, SNRPD2, ALDOA, KCNK1, SNRPA, CSNK2B, PTPN12, UBXN1, CTRB1, AMMECR1L, CHURC1, LTBR, MYLK2, KEAP1, PPP6R1, SRSF4, EPYC, TBC1D2, PKM, SUMO3, ORC1, TRIM59, OASL, MORC2, CAPN10, AHNAK2, PLIN5, ATG16L1, KDM5B, FGF12, PTOV1, GLS2, HOGA1, SNX33, TPI1, PHKG2, KIF18A, ZC3H3, GTF3C3, SERINC2, RHOD, IGFL2, DMD, TRIP6, SFN, FNTB, SNRPD1, NR5A2, GATM, NUP98, CYC1, CENPA, SIGLEC11, MRPL30, MECR, RNF212, VPS72, SAR1A, SACK1H, SYNDIG1, JMJD6, NIF3L1, UBE2M, TUBA1C, CD276, GBP2, PDCD5, KLK1, SSRP1, SLK, SMN1, ELOVL1, AQP12B, EIF3M, UTP6, SHC1, CD58, COX7A2L, UBE2V1, RRP7A, CTNND2, PRSS1, BUB1B, CHEK2, MED25, GNAI3, GLRX3, ERCC2, ZDHHC13, OSBPL3, KLC2, GET4, LMO3, RTKN2, AP2B1, ABHD3, LAMTOR5, STK25, CAMK2N2, NUDT19, U2SURP, PFDN2, RANBP1, KLF5, RAB15, ARFRP1, UTP4, PQBP1, PRR13, B4GALT5, PCGF1, RFNG, PPP1R14B, RIPK2, MRPS15, FCHSD1, SRSF7, HOMER2, TBX15, NUCB2, PRPF31, BRD9, CBX3, NAE1, E2F7, NFKBIB, AIP, PSMD3, USB1, POLM, CENPO, IRAK1, TSKU, P3H1, UBR4, EDEM1, UBE2C, NRTN, TTC22, NDC80, PXN, EPN2, SERPINA3, HPCAL1, ELMO3, TXNDC12, NXT1, YKT6, SMG9, DENR, NPC1, EPHA2, U2AF2, CYSRT1, TSPAN7, PIH1D1, PSMA3, CLTC, TAF6, IGFL3, AURKB, RTEL1, MTUS2, KCTD5, HJURP, USP36, ZNHIT3, SSB, ANAPC7, XBP1, CLPTM1, PLCB3, UBR5, EPS15L1, TRAF4, MRTO4, ZNF195, SIAH2, PMM2, PTDSS2, DDX19B, OSMR, BICD1, HIKESHI, MAP4K4, SERTAD3, BCL7C, ST8SIA3, KCTD13, GKAP1, B4GALT4, TIMM50, PML, POLR1H, SUPT4H1, PNKP, NR1H2, TROAP, SDK1, CHD4, MRPL17, MAP3K11, TONSL, GJB2, PAM16, PROX1, STK38, KHDRBS1, E2F3, DCAF15, B3GNT5, PPARG, SPINT1, DUSP14, MAST2, TRIM50, PGLS, DHX16, MDFI, RAD1, AP2S1, VSTM2L, TBC1D17, QPCTL, ADARB2, CCNB1IP1, BOP1, MYDGF, U2AF1L4, AOX1, PIGG, PGAM1, HK1, FOXM1, CTSA, YWHAG, PSMD8, TRPC4AP, PPP1CA, GBP3, ZNF98, ALDH3B1, DDA1, CCNH, ADCK5, SF3B6, BOLA2, MMP14, DEDD2, BUD23, DPY30, RNF40, REG3G, APOBEC2, RPS6KA4, TRMT2A, RTRAF, TCF19, CCDC74A, SLC2A4RG, DDX39B, BLACAT1, TPRA1, MRPL37, BAIAP2L1, DNTTIP1, KTN1, SP6, ENAM, CCT2, CTNNBL1, C5, PIP4K2C, HOXB9, ARHGDIG, TTYH1, LYPLA2, AEBP1, KMT5A, OSBPL2, DPM1, PIWIL2, FXYD5, WSB2, CALR, PSMC4, RPL26L1, ALG3, NCOR2, RUNX1, PDAP1, BRMS1, ABCF3, UBTD1, CDK10, KPNB1, GALNS, FAM222B, CLU, SLC17A4, ADAM15, ATP2C1, C6, RNF186, KPNA2, PCNX3, TRIM16, PSME3IP1, CDH3, LEF1, RNF149, SALL4, SRP19, MROH6, FHL2, SUPT5H, SMAD3, BRIX1, DAP, COTL1, HTATIP2, KIF23, HELLS, HOXC8, PORCN, GUK1, SNRPB, FBH1, RPL35A, MRPL13, CLUL1, MYL12A, RNF114, PRICKLE3, ATXN2L, NET1, ZNF432, MTHFD1L, MTHFD1, MAD1L1, XXYLT1, PPP1R18, PWP1, MROH1, EPB41L4B, PPP3R1, C16orf95, GPN1, MRPS12, KIF2C, FGL1, PSMD7, PNLIP, C5orf22, IFT43, SF3B4, CDO1, CASP3, CHD8, ACSM3, SCNM1, RAC1, SLC2A1, APRT, B4GALT2, RBM19, SMAD6, SUGCT, ARPC1A, WDR45, NAPG, S100A16, PSORS1C2, ZNF224, MEX3D, GP2, UCKL1, RASA2, SMUG1, ORC6, UNC5B, ZNF600, PPEF1, NECTIN4, TXNDC17, CBX4, FUS, GRINA, TIMMDC1, DEPDC1B, RFC4, METTL5, RASA3, MYG1, HNRNPL, NTMT1, PHYHIPL, MRPS30, CPOX, SPNS1, ADAMTS7, TMEM265, ABHD11, RRP1, COX6A1, COG4, HSH2D, ELF4, NOL3, KLKB1, MTCH2, RNF19B, CELA2B, HOXB5, ATG13, GTF2IRD1, LY6E, BMS1, CTHRC1, CDC37, GMEB2, EIF3I, WDR45B, PVR, DAXX, VARS1, S100P, RAD51, KRT19, PIAS3, MET, CLCF1, CKLF-CMTM1, CCZ1B, ZNF282, TMEM41B, SPX, MTA2, PPHLN1, EVPL, RUSC1, RPL28, MSL3B, UNG, FLII, SHARPIN, RGN, AMY1B, DRD4, PABPN1, XYLT2, KLF16, PCIF1, MYOF, ILF2, EIF4A1, TMEM222, BEX1, ERBB2, OPTN, PTPRU, SPAG5, EPS8L2, ZNF143, ZNF480, SNX7, ACP1, FAM149B1, CDK2, ZNF565, NANS, BTF3, POP7, ITGB4, CYB561, RCC1, SMC4, TRIM65, NEDD8, ITPKC, HDAC7, SCAF1, ILF3, HMGB1, CYP39A1, SELENOW, YBX1, RALY, CYTH1, ZNF155, NDUFS4, VMP1, EXOC3, PITPNM1, MYO19, NUSAP1, HTRA2, C11orf98, UBE2H, TMEM44, TMBIM6, ADAM8, RAB3C, GTF3C2, ELAPOR1, EGF, PSMB2, PFDN4, SUPT6H, PFN1, ITGA11, TRIM11, NUP205, NAT10, PSEN1, PLEKHG2, ARRDC2, NMT1, GIT1, CELA2A, UXT, LMO7, MPRIP, NFATC2IP, SP140L, TCF3, RIC3, CYBA, WIPI1, CERS5, ZBTB7A, UGT1A10, MAZ, TK1, PREB, THUMPD3, TGIF1, CD82, ATR, ILKAP, IER5, PLRG1, FOXD1, ZNF841, ZNF284, RPN1, SRRT, ISOC2, REXO1, SMURF1, PSMD9, RNF25, OSBPL5, HNRNPUL1, NOP58, OCEL1, APELA, TTYH3, GJB5, CD2BP2, NRBP1, MITD1, ZNF865, BTBD2, TMUB2, ASPNAT, STAMBP, COPS6, ART3, SAP30BP, BRI3, TFAP2A, SPATS2L, TWF2, NDUFC2, COPB1, CDK16, PAK3, ZNF408, DHX34, KIF26A, NUP85, KMT2B, HSPA4, WDR33, CTRL, CACNB3, TRIO, PUS1, SPICE1, STK11IP, ASF1B, DRAP1, MPG, FBL, INTS13, HS3ST3A1, CEP192, SHKBP1, CCDC9, FAT1, PLCXD2, YARS2, SCRIB, MTA3, ACAD9, NUP155, RNF168, CAPZB, HSPE1, KIF4A, SSH3, ZDHHC5, MICA, H3-3B, ARHGDIA, COA4, BAIAP2L2, RABL6, PLEKHA7, C15orf62, ANKS1B, PSMD13, TCF25, PLK1, MSL1, CTTNBP2, SPOCD1, TSG101, KMT5C, KIF20A, CHPF2, ARPC2, MAPK3, RABAC1, PHC2, NIP7, ACIN1, MCM2, STARD3, MUC15, MIIP, LMO4, HAUS5, MRPL44, TWIST1, CIAPIN1, PHLDA3, RRP1B, PRKRA, RHOC, SCAMP5, RHBDF2, COL7A1, PDE6D, RITA1, MT1H, RUNX2, EIF2B2, EMC9, RBM45, NECTIN2, SMARCD1, SCGB1D2, COMMD5, USF1, GPHA2, ARHGEF1, SPATA2, GNA15, C11orf24, SP100, FN1, DDAH2, BCAR3, TIMCC, ECT2, TPM4, SIPA1, PAK2, OPLAH, MPV17, BMP1, CMC2, NOP10, H2AC25, EFTUD2, PLAAT3, RPP21, GOLGA2, MED8, HEATR5A, ZNF394, TXNDC9, PRAG1, EIF3B, ERVK3-1, PLA2R1, TMEM50A, SULF2, HOXA3, SLC16A12, PTTG1, EXOSC1, RTF2, POLR2J, NAPA, COMMD4, SHB, BLVRB, KAT2A, CDC42SE1, TMEM165, MRPS22, MAN1B1, RARA, HRAS, ZNF260, BTBD10, SNRPA1, FLT3, DIRAS3, ARL4C, PDIA2, TPD52L2, LACTB, STRADA, UBE2Z, TRPV6, EPHB4, KIF11, EXOSC5, RELA, PPRC1, PGS1, RPS6KB1, RPL37, PELO, ARHGEF19, SRC, GTPBP4, DGKZ, SFXN3, FAM3C, NME1, NRCAM, TPRKB, ACYP1, BMAL2, TNFRSF10B, ACTB, PNLIPRP2, MYOM3, DDX51, GPI, MAT1A, DIABLO, VPS4A, DNPEP, SLC30A2, SEC14L2, SPACA4, HNRNPA3, MSTO1, CAPN2, DDB1, ZNF341, ZMYND19, LDHA, TRMT1, HROB, HNRNPC, SLC39A4, NELFE, USP40, ALKAL2, REEP3, PPIH, PLXNA1, CHFR, RPS11, DHX38, EBNA1BP2, GSTO1, ENO1, TMEM267, H2AZ1, POMP, PRDX6, ATXN7L3, RNF7, TMEM237, NDUFV2, ENO2, HNRNPDL, TRIM28, GTF2H4, SMARCD2, ZNF264, PRKAR2B, SUMO1, MRPS5, ATG9B, GAMT, VAV3, NUTF2, USP35, MUS81, NPHS1, GRB14, TMEM184B, TRIM54, DPP3, NCAPG, SRPX2, LIMK1, CDR2L, PELI1, EHBP1L1, IGF2BP2, ESPN, AUP1, MYPOP, AQP8, SFSWAP, MRPL52, SIX1, CD109, MRPL42, LAMB2, NRBF2, AMHR2, TNFSF11, GPR68, EFNA4, BEAN1, SLC39A5, RAD9A, THBS3, EIF2A, DNASE1, AKT1S1, RESF1, RAB7A, FBXO45, RAB11FIP5, MLF2, POLR2C, CEP95, TAF1D, RUVBL1, CNOT2, CSNK1D, MUC4, ZBTB45, VTN, MPHOSPH6, SMYD5, MAP7D1, MRPL36, ZNF668, ARPC3, TBCB, CCDC174, KRR1, CCNA2, CCL14, TRAF2, CCDC61, AP5Z1, MDK, TMEM97, ZNF513, SAAL1, VCPKMT, NUDT1, NEURL3, SLC35F6, PRKD2, IGFN1, MRPL28, P3H4, BAG6, RFC5, KCNK3, CBFA2T3, TBC1D10B, PTK7, MED10, PLIN3, CLIC1, CCDC110, SLC4A1AP, PSMC5, NRDC, CFLAR, CBLC, RAB5IF, PNPT1, DOCK6, POLB, OGFR, LMNB2, EIF6, STAT2, AKAP7, RAB1A, RIN1, CFAP45, NKIRAS2, TBC1D3L, PKP3, ZNF226, MXRA5, HMGXB3, YTHDF1, PPM1G, ADCY5, SYNGR2, NIT2, SAMD4B, SMS, PTBP1, POLE, MRPL55, DNAJB11, MLPH, KIF7, RNPEP, SERPINI2, DOLPP1, MRPL9, ATP6V1F, PKNOX2, TOM1, RIOK2, UCK2, SAE1, TYMS, SH2D3A, NIBAN2, MPHOSPH10, FAU, MEF2B, KCNK6, ARFGAP1, COX6B2, TSLIG2, SERPINH1, ENTREP2, KNTC1, CHMP1A, TAF15, FXYD2, LPCAT4, NBL1, ITGA2, ADPRS, SLC26A6, CEBPB, TRIP13, INPPL1, RCN3, PAIP1, PDCD6, ANKS6, H4C11, NME1-NME2, SSBP1, PPARD, HSPD1, GUCA1C, LASP1NB, POP4, OTUB1, DAPL1, BUB1, ZNF581, PRR11, STX4, C11orf68, FOXK2, EMC4, TMEM200B, MRPL47, MLX, AMBP, DGAT1, ALB, UMPS, ATF6B, ADRM1, COX6B1, TMEM92, HSP90B1, DMWD, ZNF121, FIP1L1, BAX, HOXC9, PTPN1, VIPR2, GRHL1, ZFPL1, ACADL, DIS3L2, PRDM4, PRELID3B, ALS2CL, PFKP, NELFCD, CLPTM1L, CCDC137, RNPS1, VAT1, ITPA, DPEP1, CCKBR, TMEM208, ZDHHC8, STIL, PAK4, XPO1, SRA1, OSBPL7, DMAC2, RHOG, SLC44A1, SLC16A3, CPZ, BNIP3, ACOT8, C19orf33, TEAD3, BCL2L1, VAC14, PRMT1, FKBP10, GNL2, BAK1, CRTC2, DNAJC9, PTPMT1, PLEC, TFE3, NAP1L4, HNRNPA0, FAM89B, RPH3AL, CEP55, MT1F, METTL22, WDR75, YWHAZ, IGFBP3, ZNF335, EIF4G1, DNTTIP2, STUB1, MBOAT7, KCNAB1, ATOSB, ZNF576, CSNK1G2, TUFM, TUBB, MRGBP, CDK1, AMIGO2, ZNF622, GTPBP10, PTS, HPDL, KIRREL2, PEDS1, DDX39A, MICALL2, PRKRIP1, EXOSC7, RPS16, PPP1R15A, HSPG2, FASTKD2, RACGAP1, EIF4A2, C19orf53, CHMP4B, CSNK1E, GRIPAP1, TMEM52, ZNF276, SLC4A4, DHX8, UCN2, NOB1, ARPC1B, GNG7, RARG, SUPT7L, PPP1R35, ATG4B, KATNBL1, KIF14, BCAR1, FBXO32, SLC1A5, CDC20, UNC93B1, CEP72, GNB2, PRSS22, DCDC2, USP15, SEC31A, PIP4P1, MAGOH, CPB1, CDC45, CCNB2, BEX5, APEX1, SEMA3B, HOXB2, GREB1L, ARFIP2, DPCD, PLAUR, TAF11, PTGFRN, LOXL2, CEACAM1, GRK2, NFATC4, BRSK2, EGLN2, RBM34, POLD4, ADM, EIF4E2, BTG2, PRDM15, PRKCI, FITM1, CRYBG2, PACRG, ERGIC3, PPP1R37, SF3B1, TSLIG3C, PITRM1, CFDP1, SARNP, TTC31, LASP1, RBPJL, PPP4C, HAUS8, PRR12, CLPS, HMGA1, SYTL1, SUPT16H, NUMBL, SART1, SPIDR, KDELR1, ECHDC3, FTH1, FMN1, SMCO2, NUAK2, DUS2, SPACA3, RCC2, MAP2K3, KIF22, CPNE1, MRPL27, PIEZO1, TSPAN1, MRPS16, TIMELESS, KCNG1, UQCRH, HSF1, TMEM234, RNF181, SEC11C, SRPK1, CNNM4, KCTD11, ATG12, LGALS2, BFAR, GID8, RRAS, ARF5, DCBLD1, SUMO2, ZNF251, PTBP3, PSMD14, ZNFX1, VTI1B, CAPRIN1, MIEN1, AP2M1, RPS6KB2, SMYD3, ANXA2, KLF15, ZMIZ2, ATP5PD, TDG, POR, SACK1E, SKA3, PRMT5, EME1, TMEM147, DOK4, DDX27, TOMM40, NQO1, ATRAID, ESRRG, COPS7B, PTMA, TNIP2, IST1, GYS1, CTU2, EIF2AK1, NPRL3, PYCR3, INF2, ZNF207, NDUFS6, AK2, CNN2, CD63, EIF4A3, DVL3, CAP1, FBXL12, TM9SF4, NIFK, ABTB1, ASAP2, CHMP1B, SLC23A3, KDM2A, CCT6A, SQOR, ANXA11, ADAMTS14, AMY2B, SCYL1, BHLHA15, TBK1, TRAPPC2B, KCNJ5, EPS8L1, SH3GL1, SRSF2, USP43, SLC43A1, UBE2N, CDH24, DTNA, JOSD2, SCD5, PGA5, COQ8A, MYO9B, TMEM161B, SH3GLB1, PARN, WIPF2, GAS2, FRMD8, WDR53, SF3A2, TRIAP1, CTRC, YARS1, PCGF3, TMEM259, YEATS2, SUB1, TICRR, ZNRF1, NUP62, PRMT7, INO80B, CYP26A1, CPA1, COL8A2, FTSJ1, MAF1, NSUN2, KXD1, SNX8, PSMC1, ZHX1-C8orf76, NAA10, ZFYVE19, CEL, CA4, SPECC1, DGKA, ZMYM2, CABLES2, TRADD, TMEM54, MMS19, SIAH1, TIMM23, RNASET2, CCDC18, GNB1L, DDX60L, ZNF707, PODNL1, PRIM2, FLOT1, SF3B2, NONO, VEZT, PSMB3, HARS1, CMTM3, VRK3, SLC38A3, ARRDC1, TGFA, HSBP1, GLI4, SLC16A5, CXorf38, DENND3, EIF5A, CDCA5, PIN4, TXN, KDELR2, TTC7A, GCN1, VCF1, GGA3, RPL8, E2F4, TMED6, NR2C1, LLPH, NELFA, NRG4, FASTKD4, MT1G, C14orf119, SLC52A2, BLOC1S4, SV2B, LSM4, SNRPD3, TCERG1, PSMD1, LOXL1, ELOB, CTTN, PSMA5, INO80E, GNMT, DYNLRB1, RARS1, N4BP1, HARS2, TFG, EHD2, TMSB10, UBALD2, NDUFA12, TEX11, PRELID1, SNRNP70, METTL17, TPR, SLC35B1, POLG2, FAM114A1, B3GNT3, TTLL5, JRK, C2CD4B, DNAJC2, TMEM132A, CDCP1, TACC3, RADIL, NDUFB4, TEP1, SPATS2, ITGA3, TMEM214, MFAP2, CUX1, CYTH2, TMEM132C, SLC39A13, PSMB4, CARS1, BID, SLC6A6, UBA6, EXOSC9, PIF1, SDC1, KNSTRN, DOCK5, DIRAS1, SFR1, CLPP, TRAPPC3, VEPH1, RTCA, GTF3C1, AMDHD2, NRP2, MYL12B, MSANTD3, USP39, DDX42, EIPR1, SLC12A7, TPBG, CENPU, MISP, TOP2A, GEMIN7, FAM32A, FBRS, ERO1B, CPSF4, RAD23A, NPAS2, KRI1, ZNF511, RBCK1, TMEM41A, CAVIN3, PTTG1IP, CCNB1, MOGS, PARP2, SNRNP35, GOLGA5, CIZ1, METTL26, KDM1A, TSLIG1, DNAJC19, AAMP, KRT7, HDIP1, CCDC150, MAPKAPK5, ZWINT, SYCN, BAIAP2, WNK2, ORC2, DTX2, P2RX1, MED15, ZGPAT, CHAF1A, FAM110D, DNAJC17, PA2G4, CERS4, ATAT1, KRT8, NUP107, H1-0, VEGFA, MMP28, MYH14, ANKRD13D, EIF2B1, FN3KRP, SRSF9, MCM7, REG1A, HOXC6, CDCA4, FSCN1, KCNMB4, DTX4, LRRC15, BAZ1A, CDCA8, ANKLE2, FXYD6-FXYD2, KYAT3, HTRA1, VPS29, PPP1R13L, KLC1, EXOC1, UACA, ZNF7, CUZD1, HPN, PARPBP, PAWR, LRRC8A, ALPK2, TSEN34, IFITM10, REEP4, NAB2, PTGES2, PRSS8, ITGB1BP1, SEC13, OGDHL, MYO1E, FHOD1, AP1S1, RPS19, TRIP10, LGALS3, FAM24B, CHAD, CLTCL1, ZDHHC7, HEXIM1, SPRING1, RBM17, BUD31, C19orf47, TRMT112, IPO9, NAT9, CACNB1, TARBP2, RALBP1, SPOUT1, THOC1, SF3B3, RAD51AP1, PSMC3, BBLN, CDT1, RHOF, WDFY1, SLC38A7, VCL, CAST, LSM8, DAP3, PSMD11, SLC20A1, ZNF805, FLAD1, PWWP3B, CHMP5, EML2, ITPR3, MMP11, SLC61A1, EMC8, CKS1B, RPL24, AATF, ANKZF1, METTL2B, SBNO2, PSMD4, HDGF, SYMPK, AIFM2, PTPRE, PLAU, RBIS, OTUD5, TRAF7, ADPGK, MLKL, RBPJ, REG3A, ATP5MF, PRDX1, RBM8A, PCBP2, SPON2, RAE1, CORO1B, CKAP4, PLA2G15, GLMP, AP4B1, C8orf58, ANAPC5, POLG, MCRS1, TPX2, HDAC1, ACD, CAPN1, BIK, SLC8B1, ZBTB35, LAMTOR1, SMPD4, ZNF274, RALA, TSPO, XPO6, PLCD3, GJB3, GTF2F2, CAMK2G, MXRA8, CHMP2A, JUP, IL4R, ELOC, MPV17L, CYP27C1, FGD6, SKIC2, DDX11, CIAO2B, CENPK, NUP93, SENP5, DYRK2, DRAM2, ACTN4, WHR1, YES1, PIK3R4, ZMYM5, C2orf68, WDR62, PDCD4, CBLN1, ZDHHC6, PM20D1, S100A13, WNT7B, C5orf34, POLR2H, TRPM4, AMY2A, CFTR, KRT15, SLC35C1, LSM12, FAM50A, VPS25, GGNBP2, GMPS, RALB, CAMK2N1, EWSR1, ESCO1, MANBAL, NCAPH, TUBB4A, ARHGAP27, INTS11, NBDY, ARF6, ALKBH6, PLPP4, SIX4, PHF1, DEF8, GALE, AP2A1, ARHGAP1, SLC35A2, FHIP2B, NUDT5, C8orf82, GIPC1, IAH1, TMEM248, VPS37B, ARF1, BCL2L12, IFITM1, CIAO3, TINAGL1, PTF1A, SFRP5, RBM33, KCNN4, VSTM5, AMFR, PDCD11, CCT5, SIRT7, RRP12, PARL, SDHA, CDK2AP1, CPA2, TAF9, SLC7A2, MRPL14, FEZF1, EIF2B4, H2AC18, RCN1, KARS1, CAPN6, PMAIP1, MRPL11, DAPK3, TMT1A, CCDC59, VDAC1, MRPL3, MARVELD1, EZH2, SLC7A6OS, CNOT3, DLGAP5, SKA1, CTRB2, TRIM26, SLC39A1, AXIN1, FKBP3, YOD1, PPP2R1A, BICRA, UBAP2L, SNRPF, DTYMK, LSM7, SRD5A1, PEX13, KNL1, CYB5B, PGK1, RAN, MBOAT4, ACTG1, BANF1, PPIA, GPX4, SPINK1, NASP, CYS1, EIF2S2, TIMM17B
Column: 41598_2025_13919_MOESM14_ESM.xlsx-Supple_Table_11-Supplementary_Table_11_Differential_Gene_Expression_between_T1_and_T2

Paper: PMC12328769
